Paper: PMC5834206
Source: Rummagene, which extracts columns of genes from supplementary tables. Genes are given as human symbols even where the study used another organism, and not in the table's order.

Column: pgen.1007216.s021.xlsx-S9_Table-S9_Table_Mutual_exclusivity_data_generated_by_cBioPortal_for_INO80_and_mTORC1_subunits
Caption: of hINO80 and mTORC1 in a wide range of human cancers (Fig 9 and **S9 Table**)  Mutual exclusivity data generated by cBioPortal for INO80 and mTORC1 subunits.(XLSX)  Click here for additional data file
Genes (16): ACTB, ACTL6A, ACTR5, ACTR8, INO80, INO80B, INO80C, INO80D, INO80E, MCRS1, NFRKB, RUVBL1, RUVBL2, TFPT, UCHL5, YY1

Column: pgen.1007216.s021.xlsx-S9_Table-Unnamed_1
Genes (5): AKT1S1, DEPTOR, MLST8, MTOR, RPTOR
